Paper: PMC10804258
Source: Rummagene, which extracts columns of genes from supplementary tables. Genes are given as human symbols even where the study used another organism, and not in the table's order.

Column: KONI_A_2279800_SM0384.docx-2-ID
Genes (16): ACTB, ATF3, B2M, ERAP1, ERAP2, HLA-A, HLA-B, HLA-C, IFNGR1, IRF1, IRF9, RGS1, STAT1, TAP1, TAP2, TAPBP

Column: KONI_A_2279800_SM0384.docx-4-Gene
Genes (9): RGS1, RGS10, RGS13, RGS14, RGS18, RGS19, RGS2, RGS20, RGS9

Column: KONI_A_2279800_SM0384.docx-5-Genes
Genes (5): RGS1, RGS20, RGS6, RGS7, RGS9

Column: KONI_A_2279800_SM0384.docx-7-Genes
Genes (5): RGS1, RGS10, RGS19, RGS2, RGS9
